Paper: PMC9358914
Source: Rummagene, which extracts columns of genes from supplementary tables. Genes are given as human symbols even where the study used another organism, and not in the table's order.

Column: 41467_2022_32324_MOESM4_ESM.xlsx-Suppl_Fig_5-Supplementary_Figure_5d
Genes (6): TBX21, BCL2, CCR7, HNF1A, CD38, TOX
